Source: Rummagene, which extracts columns of genes from supplementary tables. Genes are given as human symbols even where the study used another organism, and not in the table's order.

Genes (71): ACTG1, ANXA10, ARGLU1, ATF3, CD55, CD74, CEACAM6, CLDN18, CLDN7, COXFA4L3, CXCL3, CXCL5, CYB5B, CYP3A5, DPYSL2, DUSP4, EIF6, GCHFR, GDF15, HES1, HPGD, HSP90AB1, HSP90B1, ID1, IGFBP2, JUN, KCNE3, KRT19, LCN2, LDHA, LGALS4, LMAN1, LPCAT4, LY6E, LYZ, MSMB, MT-CO1, MT-CO2, MT-ND4, MT-ND5, MUC5AC, MUC5B, MUC6, ONECUT3, P4HA1, PGC, PIGR, PLAC8, PLEC, PNN, PRSS1, PRSS2, PSAP, PSCA, RGS5, RNASE1, S100A10, SERPINA1, SLC9A3, SLPI, SPINK1, SRRM2, TAGLN2, TCEA3, TFF1, TFF2, TGM2, TXNIP, WASF2, WFDC2, ZG16B
Column: 41586_2023_6102_MOESM8_ESM.xlsx-D1_top_20_DEGs-gene
Caption: Fig. 15b. scRNA-seq of 12 cultures (seven TP53–/–, two APC/TP53 and three WT) yielded 31,**6**  scRNA sequencing results including quality control metrics, top differentially expressed genes and GSEA results

Genes (71): ALDOB, ANPEP, ANXA1, ANXA10, AQP5, AREG, ATF3, CD59, CD9, CEACAM6, CES2, CIB1, COXFA4L3, DMBT1, DPYSL2, EGLN3, EIF4A2, ERO1A, FABP1, FABP2, FOS, GDF15, HBEGF, JUN, KLF6, KRT20, KRT7, LCN2, LY6E, LYZ, MARCKSL1, MGST1, MT1X, MUC1, MUC13, NR4A1, OLFM4, PDLIM4, PDZK1IP1, PHGR1, PIGR, PLAC8, POLR2L, REG1A, REG4, RPL13A, RPL21, RPL23, RPL27A, RPL37A, RPLP2, RPS10, RPS11, RPS20, RPS25, S100A4, S100P, SAT1, SERPINA1, SERPINB1, SUCLG2, TESC, TFF1, TFF2, TFF3, TM4SF1, TM4SF20, TSPAN8, TST, TUBB4B, YBX3
Column: 41586_2023_6102_MOESM8_ESM.xlsx-D2_top20_DEGs-gene

Genes (72): AKR1C1, AKR1C2, ALDH3A1, ANXA10, AREG, CA2, CD74, CKS2, CLDN2, CLDN7, CLIC3, COXFA4L2, CST3, CYB5B, EDN1, ELAPOR1, FABP5, GKN2, GLUL, GSTA1, H4C3, HLA-DRA, HLA-DRB1, HPGD, HSP90B1, ID1, ID3, IER3IP1, IFI27, KRT18, KRT19, KRT8, LCN2, LGALS4, LMAN1, LYZ, MSLN, MT1E, MUC5AC, MUC6, NOXO1, ODAM, PCLAF, PDZK1IP1, PGC, PHGR1, PRSS1, PRSS2, PRSS3, REG1A, REG4, RGS5, RPL13A, RPL31, RPS17, RPS20, S100A10, S100A4, SERPINA1, SPINK1, SSR4, TESC, TFF1, TFF2, TFF3, TMEM54, TMSB4X, TSPAN8, TUBA1B, TXNIP, WFDC2, ZG16B
Column: 41586_2023_6102_MOESM8_ESM.xlsx-D3_top20_DEGs-gene

Genes (325): AADAC, ABCC3, ACTB, ACTG1, ADAMTS6, ADIRF, AGR2, AGR3, ALDH1A1, ALDH3A1, AMN, ANXA1, ANXA10, ANXA5, APBB1IP, AQP5, AREG, ARF4, ARLN, ARPC1B, ATF3, ATP5ME, ATP5MF, ATP5MG, B2M, BCAT1, BEX2, BEX3, BEX4, BPIFB1, BSG, CA2, CALD1, CALM1, CAPG, CAPN9, CCDC68, CCN2, CD24, CD59, CD74, CD99, CDCA7L, CEACAM6, CEMIP, CES2, CFH, CFL1, CLDN18, CLDN2, CLDN3, CLDN4, CLU, CMPK1, COX7A2L, COX8A, COXFA4L2, COXFA4L3, CST3, CTSD, CTSE, CXCL17, CXCL5, CYBA, CYP2S1, CYP3A5, DDIT3, DGKD, DHRS9, DPYSL2, DSP, DUOX2, DUOXA2, DUSP1, DYNLL1, DYNLT1, EEF1A1, EEF1A2, EGR1, EIF1, EIF1AY, EIF3E, EIF4A2, EIF6, EMP2, ENSA, EPB41L2, EPCAM, ETS2, FADS2, FAM3B, FAT1, FAU, FBP2, FCGRT, FMOD, FOS, FSCN1, FTL, FUT9, FXYD3, FYN, GDF15, GLUL, GOLGA8A, GPRC5A, GSTA1, GSTM4, GSTP1, H1-4, H2AZ1, H3-3B, H4C3, HES1, HLA-A, HLA-B, HLA-DQA1, HLA-DQA2, HLA-DQB1, HLA-DRA, HLA-DRB1, HPGD, HSP90AB1, ID1, IER2, IFI27, IFITM3, IGFBP2, IL1RN, ITGA6, ITM2C, JUN, JUND, KLF6, KLK11, KRT18, KRT19, LAMB1, LCN2, LDB2, LDHB, LGALS3, LGALS4, LMAN1, LOXL4, LRP8, LY6E, LYPD2, LYZ, MAFG, MAOB, MARCKSL1, MDK, MGST1, MGST2, MIA, MICOS10, MSLN, MSMB, MT-ATP6, MT-CO3, MT-CYB, MT-ND1, MT-ND3, MT-ND4, MT-ND5, MT1E, MT1G, MUC1, MUC4, MUC5AC, MUC5B, MUC6, NCOA7, NDUFA11, NDUFA13, NDUFA7, NDUFB1, NDUFC1, NDUFC2, NME1, NPM1, NUCLEOLIN, NUPR1, OLFM4, ONECUT2, ONECUT3, P4HA1, PDCD5, PDLIM4, PER1, PFN1, PGC, PHGDH, PHPT1, PIGR, PLAAT3, PLAAT4, PLAC8, PNN, POLR2L, POU2AF1, PPDPF, PPIA, PRDX4, PRDX5, PRSS1, PRSS2, PRSS23, PSAT1, PSCA, QPCT, RAB27B, REC8, REG1A, REG4, RFLNA, RGS5, RHOB, RNASE1, ROMO1, RPL13A, RPL14, RPL15, RPL21, RPL23, RPL26, RPL27, RPL27A, RPL29, RPL32, RPL34, RPL35A, RPL36A, RPL37A, RPL39, RPL7, RPL7A, RPLP1, RPLP2, RPS10, RPS11, RPS12, RPS13, RPS14, RPS15, RPS16, RPS18, RPS20, RPS21, RPS25, RPS27, RPS28, RPS4X, RPS4Y1, RPS6, RPSA, RRBP1, RSL24D1, S100A11, S100A14, S100A4, S100A6, SAT1, SCAND1, SCG5, SEC11C, SELENOW, SERF2, SERPINA1, SERPINA5, SH3BGRL, SLC1A5, SLC25A6, SLIT3, SLPI, SMIM22, SMIM24, SNCA, SPINK1, SPTBN1, SRRM2, ST3GAL1, STARD10, STC1, STRA6, SUMO1, SUMO2, TAGLN2, TESC, TFF1, TFF2, TFF3, TGM2, TIMM8B, TIMP1, TKT, TM4SF1, TM4SF5, TMA7, TMEM258, TMSB10, TMSB4X, TNNT1, TNS4, TPM2, TPT1, TRMT112, TRNP1, TSC22D1, TSPAN1, TSPAN8, TST, TUBB4B, TWF2, TXNIP, UBC, UCP2, UPK1B, VIL1, VNN1, VSIG2, WFDC2, XBP1, YWHAB
Column: 41586_2023_6102_MOESM8_ESM.xlsx-DEGs_MID_or_LATE_vs_EARLY-Gene

Genes (12): ATF3, CCN2, CLDN4, MT-ND3, RND3, RPS25, SERP1, SKAP2, TACSTD2, TM4SF1, TMEM123, WEE1
Column: 41586_2023_6102_MOESM8_ESM.xlsx-Common_DEGs_across_cultures-Upregulated_genes_across_all_Late_vs_Early_differentially_expressed_genes_comparisons

Genes (40): ABCC3, ARHGAP21, ATP1A1, BACE2, BSG, CAPRIN2, CCDC68, CDCA7L, CEP290, CTSE, DPYSL2, DYNC2I1, EPB41L2, GOLGA8B, H1-4, H4C3, HEXA, HSP90B1, IGFBP2, IQGAP1, KLF10, LUC7L3, LYZ, MPHOSPH8, MT-CO1, NUCB1, OGA, PABPN1, PDIA4, PDIA5, PIGR, SIAE, SLC25A6, SPTAN1, SPTBN1, SUDS3, SYT13, TFF2, TMOD3, TMSB4X
Column: 41586_2023_6102_MOESM8_ESM.xlsx-Common_DEGs_across_cultures-Downregulated_genes_across_all_Late_vs_Early_differentially_expressed_genes_comparisons

Genes (220): ABCE1, ACTN1, ADD1, AKR1B10, ALDH3A1, ALDH3A2, ALDH7A1, ANAPC5, ANP32B, ANXA1, ANXA10, ANXA4, ANXA5, AQP5, ASNS, ATIC, ATP5MC1, ATP5MF, BANF1, BPTF, BRD7, C1QBP, CALM2, CBX5, CCDC34, CCNB1, CCNB2, CCT2, CD9, CDC123, CDCA7, CDK1, CDK6, CDKN3, CENPF, CENPK, CUL5, DBNL, DCAF13, DCTD, DCTPP1, DDC, DDX1, DDX18, DEGS2, DHRS4L2, DPYSL2, DTD1, DTYMK, DUT, EEF1E1, EHF, EIF1AX, EIF4E, EIF5A, ENC1, ERH, FABP5, FAM120A, FAT1, FBP1, FUS, GALNT7, GART, GATM, GCSH, GFUS, GGCT, GNPNAT1, GPX2, GSTO2, H4C3, HACD3, HES1, HMG20B, HMGB1, HMGB2, HMGB3, HMGN2, HNRNPA1, HNRNPA2B1, HNRNPA3, HNRNPM, HNRNPR, ID2, ID3, ILF2, IMPA2, ITPA, KCNN4, KRT7, LCN2, LDHB, LRPPRC, MAD2L1, MAP3K20, MARCKSL1, MCM3, MCM7, MGST1, MICOS13, MKI67, MLXIP, MRPL10, MRPL20, MRPL35, MRPL52, MRPS23, MRPS35, MT1E, MTHFD2, NDUFAB1, NDUFB2, NDUFS5, NDUFS6, NDUFS8, NDUFV1, NFIA, NHP2, NME1, NMU, NOP56, NOP58, NPDC1, NUDC, NUP37, OLFM4, PA2G4, PAFAH1B3, PARK7, PARP1, PCLAF, PCNA, PHGDH, POLR2G, POU2AF3, PPP1R1B, PPP2CA, PRKAG1, PRKDC, PRSS1, PRSS2, PSAT1, PSMD1, PSMG4, PTGES2, PTMS, PTPN12, PTTG1, PYURF, RAB18, RAN, RANBP1, RCC1L, RCN1, REG4, RHOBTB3, RNF43, RPIA, RPL10A, RPL23, RPL26L1, RPL32, RPL34, RPL37A, RPL4, RPL5, RPL6, RPS17, RPS18, RPS2, RPS3A, RRM2, S100P, SCOC, SHMT2, SLC12A2, SLC35B2, SLC38A1, SMARCA5, SMARCD2, SMC4, SMIM3, SNRNP25, SNRPB, SNRPD1, SNRPE, SNRPG, SNU13, SPCS3, SRM, SRP9, SSBP1, SSRP1, STARD10, STMN1, SYNE2, TESC, TIMM10, TIMM9, TK1, TMEM14B, TMEM259, TMX2, TOMM40, TOP2A, TP53I11, TRA2A, TRNP1, TSFM, TUBA1B, TUFM, TYMS, UBE2C, UCHL3, UQCC2, UROS, VBP1, VSIG2, YBX1
Column: 41586_2023_6102_MOESM12_ESM.xlsx-6F-Unnamed_0

Genes (826): AADAC, ABCC3, ABHD2, ABHD5, ACAA1, ACADVL, ACP5, ACTB, ACTG1, ACTL8, ACTN4, ADGRA3, ADGRG5, ADIRF, ADTRP, AGPAT2, AGR2, AHCY, AKAP12, AKAP17A, AKR1C2, AKR1C3, ALDH1A1, ALDH1A3, ALDH2, ALDH3A1, ALDOB, ALS2, AMIGO2, AMN, ANAPC16, ANKRD1, ANKRD36C, ANP32B, ANPEP, ANXA1, ANXA10, ANXA2, ANXA5, ANXA7, AOAH, AOX1, APBA3, APOBEC1, ARL2, ARL6IP5, ASPH, ATF7IP2, ATG101, ATP11B, ATP5F1C, ATP5F1D, ATP5F1E, ATP5MC3, ATP5MF, ATP5MG, ATP5MJ, ATP5PF, ATP5PO, ATP6V0E1, ATP6V1G1, B2M, BACE2, BCAT1, BEX3, BICC1, BNIP3, BOD1, BPIFB1, BRCA2, BTF3, C11orf65, C12orf75, C17orf67, C17orf78, C19orf33, C1QBP, C1QTNF1, C1orf74, C3, C6orf15, C7orf25, CA2, CAB39L, CALB2, CALD1, CALM1, CALU, CALY, CANX, CARD19, CASP9, CAV1, CAV2, CAVIN1, CBFA2T3, CBR1, CCDC169, CCDC171, CCDC28B, CCDC87, CCK, CCL20, CCND2, CCNI, CD109, CD151, CD24, CD59, CD63, CD70, CD74, CD81, CD9, CD99, CDA, CDC37L1, CDC42EP5, CDCA3, CDH17, CDHR2, CDHR5, CDKN2A, CDX1, CEACAM20, CEACAM5, CEACAM7, CEMIP, CENPV, CEP120, CEP57L1, CFAP57, CFH, CFL1, CGREF1, CHCHD10, CIB1, CITED1, CLCA4, CLDN15, CLDN18, CLDN3, CLDND2, CLIC3, CLTA, CLTB, CLU, CMBL, CMTM6, CMTM7, CNBD2, CNBP, CNOT4, CNTLN, COL9A3, COMMD6, COMT, COPB2, COTL1, COX17, COX5A, COX5B, COX6C, COX7A2, COX7B, COXFA4, COXFA4L2, CP, CPAP, CPVL, CRABP1, CRIP1, CRYL1, CSNK1A1, CST1, CSTB, CTSD, CTSE, CTSH, CTSZ, CXADR, CXCL16, CXCL17, CXCL5, CYB5A, CYC1, CYP1B1, CYP2D6, CYP2E1, CYP3A5, CYSRT1, CYSTM1, DARS1, DBI, DCAF16, DDIT3, DDO, DDX3Y, DEDD2, DEGS2, DENND6B, DERL1, DHRS9, DKK1, DLL1, DMAC2L, DMKN, DNAI4, DOK5, DSTN, DTD2, DUOX2, DUOXA2, DYNLRB1, DYNLT2B, ECHS1, ECM1, ECM2, EDF1, EEF1A1, EEF1A2, EEF1B2, EEF1D, EFHD2, EFNA2, EGFL7, EIF1, EIF2A, EIF3E, EIF3F, EIF3H, EIF3K, EIF4A1, EIF5, EIF5A, ELOB, ELOC, ENDOD1, ENKUR, ENO1, EPCAM, EPHA8, EPHB6, EREG, ERH, ERICH4, EVI2B, EZR, F3, FABP1, FABP2, FABP5, FADS6, FAM114A2, FAM174B, FAM228B, FAM3B, FAM3D, FANCG, FAU, FBLIM1, FBP1, FBP2, FBXO2, FBXO28, FCGRT, FKBP7, FLNA, FMOD, FOS, FRMD4B, FSCN1, FSTL3, FTH1, FTL, FUOM, FXYD3, FXYD5, GAPDH, GCNT3, GNAS, GNG4, GNPNAT1, GNS, GOLGA6L4, GOLGB1, GP2, GPC3, GPRIN3, GPX2, GRHPR, GSN, GSTA1, GSTM4, GSTO1, GSTP1, GTPBP6, GUCY2C, GUK1, H2BC21, H3-3A, H3-3B, HAAO, HBQ1, HIGD1A, HIGD2A, HILPDA, HINT2, HLA-A, HLA-B, HLA-C, HLA-DMA, HLA-DPA1, HLA-DPB1, HLA-DQB1, HLA-DRA, HLA-DRB1, HLA-DRB5, HM13, HMGB1, HMOX1, HOMER1, HSD17B2, HSP90AA1, HSPG2, HTATIP2, HTR3A, ICAM1, IFI16, IFI27, IFITM10, IGF2BP2, IGFBP2, IGFBP6, IL10RB, IMPA2, INSC, ISG20, ITGB1, ITM2B, JPT1, JUND, KCNE3, KCNK5, KIF21B, KLF4, KLF6, KLK1, KLK11, KLK7, KRR1, KRT13, KRT18, KRT19, KRT6B, KRT7, KRT8, KTN1, LAMP5, LCN2, LDHA, LDHB, LDLR, LGALS1, LGALS3, LGALS3BP, LGALS4, LIFR, LIPH, LIPT2, LLGL1, LMAN2, LMNA, LMTK3, LNX1, LPP, LRATD1, LRIG1, LRRK1, LRRN4, LRRTM1, LSM3, LUC7L2, LY6E, LYPD6, LYPD6B, LYZ, MACC1, MACROH2A2, MAGEH1, MAGI1, MAN1C1, MAP4, MCCC1, MCU, MDK, MGAT4B, MGST1, MGST2, MIA, MICOS10, MKNK2, MLPH, MMP24OS, MMP7, MORF4L2, MPP1, MPV17, MRPL3, MRPL41, MRPL52, MRPS16, MRPS18C, MSLN, MSN, MT-ATP6, MT-CO1, MT-CO2, MT-CO3, MT-CYB, MT-ND1, MT-ND2, MT-ND3, MT-ND4, MT-ND4L, MT1X, MTTP, MUC1, MUC13, MUC17, MUC2, MUC5AC, MUC5B, MUC6, MUC7, MVK, MXD1, MYEF2, MYL12A, MYL4, MYO6, NACA, NANS, NDRG1, NDRG3, NDUFB1, NDUFB4, NDUFB5, NDUFB6, NDUFB7, NDUFC2, NECAB3, NFIB, NHERF1, NHP2, NIBAN2, NICOL1, NMB, NME4, NMU, NPC2, NPM1, NPW, NR1I2, NTNG2, NTSR1, NUDT16, NUP210, NUPR1, OCIAD2, ODAM, OGG1, OLFM4, OSTF1, P4HB, PABPC1, PALD1, PAM, PAPOLA, PCBD1, PCBP3, PCK1, PCLO, PDIA3, PDIA6, PDLIM1, PDLIM4, PDXP, PEBP1, PFN1, PGAM1, PGC, PHF1, PHGR1, PHKG2, PHLDA2, PHLDB2, PHPT1, PIGR, PKM, PLCH2, PLEKHA1, PLEKHN1, PLIN2, PLIN3, PLOD2, PLS1, PLSCR1, PLXNA1, PLXND1, PNCK, PNPLA2, POLR2H, POT1, POU2F2, POU2F3, PPA1, PPDPF, PPIB, PPP1R16A, PPP1R1B, PPP2R2C, PPP4R2, PRDX1, PRDX2, PRDX5, PRELID1, PRICKLE1, PRKAA2, PRSS1, PRSS2, PRSS22, PRSS3, PRXL2C, PSMA1, PSMA3, PSMA4, PSMA7, PSMB6, PSMD6, PTGR1, PTMA, PYCARD, PYGL, QSOX1, RAB11A, RAB11FIP1, RAB24, RAB40B, RAB40C, RABL6, RACK1, RAN, RANBP3, RARS1, RASIP1, RASSF7, RBIS, RCBTB2, RCN2, REC8, REG1A, REG4, REN, RENBP, RETREG1, RGS5, RIPK2, RMP64, RNASE1, RNF186, RNF7, ROMO1, RPL10, RPL10A, RPL11, RPL12, RPL13, RPL13A, RPL14, RPL15, RPL18, RPL18A, RPL19, RPL21, RPL22, RPL23A, RPL26, RPL27, RPL27A, RPL28, RPL29, RPL3, RPL30, RPL32, RPL34, RPL35, RPL35A, RPL36, RPL36AL, RPL37, RPL37A, RPL38, RPL39, RPL4, RPL41, RPL5, RPL6, RPL7, RPL7A, RPL8, RPL9, RPLP1, RPLP2, RPN2, RPS10, RPS11, RPS12, RPS13, RPS14, RPS15, RPS15A, RPS16, RPS18, RPS19, RPS2, RPS21, RPS23, RPS24, RPS25, RPS27A, RPS28, RPS29, RPS3, RPS3A, RPS4X, RPS4Y1, RPS6, RPS7, RPS8, RPS9, RPSA, RPUSD3, RSBN1L, RTRAF, S100A10, S100A11, S100A13, S100A14, S100A4, S100A6, S100P, SAP18, SAP25, SAT1, SCAMP5, SCRG1, SDCBP, SEC11A, SEC24C, SEC61B, SEC61G, SELENOM, SELENOP, SEMA3E, SEMA4A, SERF2, SERPINA1, SERPINA5, SERPINH1, SET, SFTA2, SFTPA2, SFXN1, SH3BGRL3, SHB, SHOC1, SHQ1, SI, SIRAL1, SLC11A1, SLC15A3, SLC25A36, SLC25A6, SLC38A5, SLC39A4, SLC3A1, SLC51A, SLC6A12, SLC6A19, SLC6A8, SLC7A5, SLCO4A1, SLIRP, SLPI, SMIM22, SMIM3, SMOC2, SNCG, SNRPB, SORBS3, SPAG4, SPART, SPCS2, SPDEF, SPINK1, SPINT2, SPRR3, SQSTM1, SRP14, SRRM2, SRSF5, SS18L2, SSNA1, SSPN, SSR3, SSR4, SSUH2, STARD10, STC1, STEAP2, STMN3, STOML2, STON1, STOX1, SUCLG2, SUCO, SULT1C2, SUMO2, SYNE2, TAF5L, TAGLN2, TCEA3, TCN1, TEKT5, TENM2, TEX2, TFF1, TFF2, TFF3, THOC3, THOC7, TIMMDC1, TIMP1, TINAG, TKT, TM4SF20, TM4SF4, TMC5, TMED1, TMED10, TMEM141, TMEM14B, TMEM176B, TMEM208, TMEM217, TMEM25, TMF1, TMSB10, TMSB4X, TNFRSF19, TNFRSF25, TNFSF10, TNNC1, TNNC2, TOMM7, TOP2B, TPI1, TPM1, TPM2, TPRN, TPT1, TRAPPC1, TRMT112, TRMT9B, TRNP1, TSPAN1, TSPAN3, TSPAN7, TSPAN8, TSPO, TSTD1, TTC21B, TTLL13, TUBB4B, TUBGCP2, TUSC3, TXN, TXNDC17, U2SURP, UBB, UBC, UBLCP1, UBXN1, UGT2A3, UPK1B, UQCRB, UTY, VCP, VDAC1, VDAC2, VIM, VIRMA, VMP1, VPS37D, VRK3, VSIG1, WDR13, WDR45B, WFDC3, YIF1A, YIPF5, YWHAE, ZC3H12C, ZCCHC7, ZDBF2, ZG16B, ZNF341, ZNF430, ZNF577, ZNF627, ZNF706, ZNF746, ZNF783, ZNF83, ZNF837
Column: 41586_2023_6102_MOESM11_ESM.xlsx-Top_DEGs_per_ECB-Unnamed_3
Caption: ECB-1a (green) in D2C1R2, which acquired 8q gain (Extended Data Figs. 7e, 8d and **9**)  scRNA sequencing information for ECB subclones, top differentially expressed genes and GSEA results

Genes (184): ADD1, AGPAT2, AGR2, ALDH3A1, ALDH7A1, ANP32B, ANXA10, ANXA4, AOC1, APLP2, APOBEC1, APP, ATP5F1C, ATP5MC1, ATP5MC3, ATP5PF, ATP5PO, BRD7, C12orf57, C1QBP, CCT2, CD74, CDCA3, CEACAM6, CFI, CLDN15, CLDN7, CLIC1, COMT, COPB2, COXFA4, CPVL, CSTB, CXCL16, CXCR4, CYP3A5, DBI, DBNL, DCAF13, DCTPP1, DDX18, DTD1, EDF1, EEF1A1, EEF1B2, EHF, EIF3E, EIF3H, ELAPOR1, ENO1, ERH, EZR, FABP1, FAT1, FBP1, FTH1, FTL, GALNT12, GALNT7, GOLGB1, GPX2, GSTM4, GSTP1, HACD3, HLA-A, HMGB1, HSD17B2, IFI6, IGF2BP2, ITM2B, LCN2, LDHA, LDHB, LGALS3BP, LIPH, LRPPRC, LYZ, MACC1, MGST2, MICOS10, MIF, MRPL20, MRPL52, MT-CYB, MT-ND2, MT-ND3, MT-ND4, MT-ND4L, MUC6, MYO6, NACA, NDUFAB1, NDUFS5, NFIA, NHP2, NPM1, NUDT14, PAFAH1B3, PFN1, PGAM1, PGC, PHPT1, PKM, PPP1R1B, PRDX2, PRSS2, PTGR1, PYGB, RAB11FIP1, RCC1L, REG1A, REG4, RPL10A, RPL11, RPL12, RPL14, RPL19, RPL22, RPL23A, RPL24, RPL26, RPL27A, RPL29, RPL30, RPL32, RPL34, RPL35, RPL35A, RPL37A, RPL39, RPL5, RPL6, RPL7, RPL7A, RPL8, RPL9, RPLP1, RPS12, RPS13, RPS14, RPS15A, RPS18, RPS19, RPS23, RPS24, RPS27A, RPS3, RPS3A, RPS4X, RPS7, RPS8, S100A10, S100A6, S100P, SAP18, SCOC, SEMA3B, SERPINA1, SLC12A2, SLC9A3, SPCS2, SQSTM1, SSBP1, STARD10, SYNE2, TESC, TFF1, TFF3, TIMP1, TMEM141, TMX2, TNFSF10, TPT1, TRA2A, TRNP1, TSPO, TUFM, TXN, UBB, UQCRB, UQCRH, VIM, YBX1, ZG16B
Column: 41586_2023_6102_MOESM11_ESM.xlsx-Top_DEGs_winning_ECB_vs_parent-Unnamed_3
Caption: ECB-1a (green) in D2C1R2, which acquired 8q gain (Extended Data Figs. 7e, 8d and **9**)  scRNA sequencing information for ECB subclones, top differentially expressed genes and GSEA results

Paper: PMC10247377
